Paper: PMC6763314
Gene lists read by software from the paper's tables and supplementary files (Rummagene). Names were converted to human gene symbols, whatever the organism studied; row order is not kept.

Column: v1.xml-Table_1-Gene
Genes (7): SLC6A4, MAOA, SLC6A2, BDNF, HTR1A, HTR1B, IL11
